Paper: PMC6690396
Source: Rummagene, which extracts columns of genes from supplementary tables. Genes are given as human symbols even where the study used another organism, and not in the table's order.

Column: v1.xml-Table_1-Unnamed_0
Genes (21): DOT1L EHMT1 EHMT2 EZH2 JMJD1C KDM2A KDM4A KDM4B KDM4D KDM5A KDM5B KDM5C KMT2D KMT5A KMT5B KMT5C PRDM2 SETD2 SETDB1 SETMAR SUV39H2
